Paper: PMC13547748
Gene lists read by software from the paper's tables and supplementary files (Rummagene). Names were converted to human gene symbols, whatever the organism studied; row order is not kept.

Column: FSN3-14-e72327-s001.docx-1-node_name
Genes (37): AKT1, BCL2, BCL2L1, CCND1, CDK1, EGFR, ESR1, FGF2, FOXO1, GSK3B, HDAC1, HSP90AA1, IGF1R, IKBKB, IL6, JAK1, JAK2, KDR, KIT, MAPK1, MAPK3, MAPK8, MDM2, MMP2, MMP9, MTOR, PIK3CA, PIK3CB, PIK3R1, PTGS2, PTK2, PTPN11, RELA, SRC, STAT3, TLR4, TNF
